Gene lists read by software from the paper's tables and supplementary files (Rummagene). Names were converted to human gene symbols, whatever the organism studied; row order is not kept.

Genes (23): AFF1, BPTF, ZNF644, ZMYM5, FBXO25, EWSR1, COL8A2, AFF4, RAB15, TCF12, TOP1, PPP6R2, CERT1, HHIPL2, CASTOR2, TLK2, LSP1, AFF3, RUNX2, SPECC1, TNS3, COLGALT1, MAP3K4
Column: Table_2.XLSX-Sample_12-geneA_name
Caption: Fusion transcripts called by the Pizzly algorithm  Click here for additional data file

Genes (27): TCF3, RGPD6, TEAD1, NIN, GTF2I, THRAP3, TGFBR3, BET1L, CCDC144A, EBF1, RGPD8, RANBP2, LRRC37A, FNIP1, LRRC37A3, DEK, STRN, SEPTIN9, ZMYM2, COL6A3, NR4A3, EHBP1, PKD2, KIAA1549, LRRC37A2, RGPD5, RAP1GDS1
Column: Table_2.XLSX-Sample_12-geneB_name
Caption: Fusion transcripts called by the Pizzly algorithm  Click here for additional data file

Genes (63): RASSF3, MSI2, PRKRIP1, TEAD2, FAM53B, BIRC6, ITK, ETS1, MAML2, LPP, KAT6B, FAM133B, RNF213, VPS53, RBMS3, DIAPH1, FOSB, RBM38, MLLT1, CASTOR2, FOXO3, CEP76, RGPD5, R3HDM2, TLK2, ABI1, LRRC37B, NSF, NTS, HNRNPC, FBXO25, CUX1, MRPS31, VPS13B, RAD51B, TFE3, SUZ12, LSP1, XIAP, CNOT2, EML4, BCL2, NR3C1, ZNF37A, XRN2, IFI44L, ARNT, TPM3, EWSR1, SND1, DDX5, BPTF, AFF3, MED13, ZNF384, TCF12, BACH2, RGPD6, IKZF1, MAD1L1, CHN2, MTMR2, EZR
Column: Table_2.XLSX-Sample_8-geneA_name
Caption: Fusion transcripts called by the Pizzly algorithm  Click here for additional data file

Genes (70): CUX1, NPIPB3, CYTH1, KLHDC4, STAT5B, NPIPB4, AUTS2, FSCN1, KDM4A, NFATC2, GOSR2, NSF, ACER1, ST6GAL1, SOAT1, IRAG2, UBAP2L, GCC2, BET1L, LRRC37A2, YWHAE, FRYL, FOXO1, MAML2, GTF2I, MED4, LRRC37A, PPP1R21, RGPD6, MYC, SEPTIN6, IKZF1, MBNL1, BCAS3, MR1, SLC6A16, AKIRIN2, FUS, OGA, ETS1, CLASP1, CLEC2D, CNOT2, AFDN, MLLT10, EMB, SUZ12, ADGRL3, NPIPB11, CDK6, STRN, RGPD5, ARHGAP26, DPYD, LRRC37A3, SSBP2, JAZF1, HLA-DMB, RGPD8, GRK3, ATF1, RANBP2, NUMB, TOPORS, CEP43, ANKRD28, TASP1, EPS15, CRLF3, NPIPB5
Column: Table_2.XLSX-Sample_8-geneB_name
Caption: Fusion transcripts called by the Pizzly algorithm  Click here for additional data file

Genes (46): ARHGEF11, GNB4, CTNND1, NCOA3, CASTOR2, NOTCH4, PRB4, FBXO25, CDNF, PRB1, BIRC6, PCM1, NUP214, TOP3A, KANSL1, LRRC28, THADA, PRB2, RANBP2, INPP5D, PRKAR1B, C19orf25, FNDC3B, FUS, HOXB6, TLK2, RBM6, R3HDM1, LRRC37B, CNBP, RPL22, HTN3, NSF, COL6A3, IRF9, SGMS1, ADGRL1, MEAF6, FRYL, WDR48, TGFBR3, DUSP22, LSP1, OXNAD1, BPTF, LTBP1
Column: Table_2.XLSX-Sample_15-geneA_name
Caption: Fusion transcripts called by the Pizzly algorithm  Click here for additional data file

Genes (46): BET1L, PRB4, SFPQ, ZMYM4, SEC31A, RABEP1, GOSR1, COL1A1, STRN, CTNNB1, LRRC8C, MECOM, DGKD, ST6GAL1, COP1, GTF2I, TP53BP1, SRSF3, IRF4, YAP1, RAF1, ZMYM2, CHIC2, LPP, ESYT2, RGPD2, PPARGC1A, ELOF1, CCDC6, SPTBN1, DDIT3, LRRC37A3, LRRC37A, LRRC37A2, SPG7, ZFP62, GOSR2, RGPD6, HSPA8, RGPD1, SUZ12, STAM2, ABI2, BIRC6, PRB2, YIPF4
Column: Table_2.XLSX-Sample_15-geneB_name
Caption: Fusion transcripts called by the Pizzly algorithm  Click here for additional data file

Genes (41): ZCCHC8, COL6A3, LRRC37B, NF1, LOXHD1, MATR3, RAB9A, HSP90AA1, PBX1, PRKRIP1, SH3PXD2A, BPTF, CEP170, CASTOR2, TLK2, CCNB1IP1, ZC3H12B, PICALM, ZFP64, DDIT3, EWSR1, FBXO25, WSB1, LSP1, ABCB10, CLTC, EBF1, CEP43, GLG1, BCAP29, CASK, AFF3, GTF2I, TASOR2, ADGRL1, PAPPA, DPY19L4, ADGRG7, TBL1XR1, CDH4, SUGP2
Column: Table_2.XLSX-Sample_11-geneA_name
Caption: Fusion transcripts called by the Pizzly algorithm  Click here for additional data file

Genes (41): SET, SSR1, PAPPA, BET1L, KPNB1, SEC31A, RANBP2, FRK, GTF2I, ARB2A, ZMYND11, SYTL2, POM121, TFG, PARD6B, SUZ12, RPL27A, TTC3, SLC4A7, LRRC37A2, RAD51B, YWHAE, GKAP1, LRRC37A, EBF2, PEX5, RGPD5, MSN, FUS, MYCBP2, OFD1, STRN, FNBP1, ERG, RHOT1, RGPD8, LRRC37A3, AFDN, BCOR, RGPD6, TAF15
Column: Table_2.XLSX-Sample_11-geneB_name
Caption: Fusion transcripts called by the Pizzly algorithm  Click here for additional data file

Genes (47): EPC1, GRHPR, FUS, THADA, GTF2I, DRC9, TOP2B, TLK2, BAZ2A, PTPRS, CSK, ORC2, KMO, KIF5B, BPTF, NSF, SLC39A4, AFF3, SPECC1, VPS54, NBR1, EIF4A2, CDK19, SMOX, CYP4F12, WARS2, RCC1, ADGRL1, EWSR1, RNF169, PRKRIP1, AHDC1, APP, YIPF4, SUFU, RBM6, SUGP2, NIN, RARA, MYO9A, SELENOI, CRTC1, KANSL1, FBXO25, PFKP, CASTOR2, LSP1
Column: Table_2.XLSX-Sample_10-geneA_name
Caption: Fusion transcripts called by the Pizzly algorithm  Click here for additional data file

Genes (47): CCND1, BIRC6, NSD2, NCOA2, CREB1, BET1L, RNF212, LRRC37A3, SUZ12, RGPD5, ELK4, MSI2, NPM1, ZKSCAN1, EEF1A1, PPP2R1A, RGPD6, LRRC37A2, EIF4A2, LRRC37A, DENND6A, RGPD8, GTF2I, PCMTD1, MRPL45, CCDC144A, AHI1, RPL19, FLI1, S100PBP, HOXD13, RBM6, CIC, STRN, DDX10, TBX15, ADD3, JAK1, TRRAP, AFF1, CCNB1IP1, RANBP2, GLG1, HNRNPA1, WASF2, NONO, FN1
Column: Table_2.XLSX-Sample_10-geneB_name
Caption: Fusion transcripts called by the Pizzly algorithm  Click here for additional data file

Genes (46): PDSS2, CNOT2, ZNF263, SS18, PARP4, PFN2, NF1, DDIT3, SSH2, ADGRL1, LRRC37B, BAG4, BPTF, ARL17B, PPM1A, ZNF512, RAB9A, FXR1, YIPF4, NRDC, TTLL4, CCDC144A, FBXO25, EPC1, GOSR1, LTBP1, NSF, THADA, PPARG, NSD1, RNF126, TLK2, DTWD2, AFF1, CSNK1E, SETBP1, OGA, CEP170, CASTOR2, WSB1, LSP1, BDP1, ZNF727, CPSF6, AFF4, CEP85L
Column: Table_2.XLSX-Sample_14-geneA_name
Caption: Fusion transcripts called by the Pizzly algorithm  Click here for additional data file

Genes (45): LRRC37A3, TTC21B, ZMYM2, RAD51B, SPECC1, BET1L, TSEN2, CANX, ARNT, NBR1, CAPRIN1, AK4, FUS, RBPJ, DDHD2, N4BP2L2, EPS15, PPFIBP1, GTF2I, TAFA2, SET, SYNCRIP, WDR70, PKD2, COL1A1, ZNFX1, ERC1, LRRC37A, ZNF207, ADD3, AFDN, OGA, SUZ12, BIRC6, LRRC37A2, AUTS2, OFD1, WDR91, RAPGEF6, STRN, ADAM17, CCDC7, ADAM10, TOP1, SP3
Column: Table_2.XLSX-Sample_14-geneB_name
Caption: Fusion transcripts called by the Pizzly algorithm  Click here for additional data file

Genes (21): FLNA, EWSR1, APH1B, LIMS1, MAML2, CEP43, BPTF, ADGRL1, TP53BP1, LSP1, EIF4A2, KPNB1, TLK2, CREBBP, AFF3, LRRC37B, DPY30, CASTOR2, QKI, DDX10, COL6A3
Column: Table_2.XLSX-Sample_9-geneA_name
Caption: Fusion transcripts called by the Pizzly algorithm  Click here for additional data file

Genes (26): FLI1, LRRC37A, MTMR2, CCR6, BIRC6, SMARCA5, TRAPPC3, HSP90AA1, BET1L, RPN1, GOSR2, RANBP2, GTF2I, RGPD6, RGPD5, LRRC37A3, LYRM1, FUBP3, DIS3L, SMARCA2, RGPD8, LRRC37A2, STRN, TAOK1, EEF1A1, SUZ12
Column: Table_2.XLSX-Sample_9-geneB_name
Caption: Fusion transcripts called by the Pizzly algorithm  Click here for additional data file

Genes (68): AGMO, SULF2, CCDC7, LRRC37A, PPFIBP1, ZC3H13, AFF3, HNRNPA1, ELP1, UBTF, ZNF836, LRRC37A3, FERMT2, ZNF521, B3GALNT2, TTN, ANO5, ROBO2, MYH7, SSBP2, AK4, TLK2, LRRC37A2, LPP, MCM9, AJAP1, HIP1, LSP1, MYH6, COL1A1, PPP4R3A, BPTF, HSPA4L, COL1A2, BRAP, NF1, PDE4DIP, CASTOR2, SLC17A5, WDR70, WARS2, PPP1R14C, ZDHHC21, SS18, RAB9A, FBXO25, MECOM, SUCO, PICALM, KLF12, ARSG, LIMS1, ARL17B, BPNT1, VPS13B, CTDSP2, SMAP1, TCF12, ADGRL1, LRRC37B, MSN, DENR, KANSL1, ZNF207, LRP12, FGFR2, SETBP1, EIF4E3
Column: Table_2.XLSX-Sample_19-geneA_name
Caption: Fusion transcripts called by the Pizzly algorithm  Click here for additional data file

Genes (65): AHI1, PHC3, NF1, ZMYM2, DDX11, STRN, RGPD8, MTDH, ITPR2, SSX1, SYTL2, COL11A1, SUZ12, RGPD3, FAM156B, NCAM1, PPP6R1, CCDC88C, SPTBN1, CBL, SSX7, SET, RCOR1, NFIB, ETV1, TFAP2C, TPRG1, NT5C2, OFD1, GTF2I, LRRC37A2, TBX15, DMD, ZFPM2, ARL17B, RGPD4, EML1, VCL, LRRC37A3, CTDSP2, RNGTT, FAM156A, CEP85L, PSMD11, SARNP, FOXP1, YWHAE, TSTD2, BET1L, RANBP2, NFIA, COL1A1, NUP98, FUS, TRRAP, KIF5B, ARHGEF9, TRPS1, TCF12, SS18, RGPD6, NBR1, LRRC37A, KPNB1, RGPD5
Column: Table_2.XLSX-Sample_19-geneB_name
Caption: Fusion transcripts called by the Pizzly algorithm  Click here for additional data file

Genes (12): ANKRD36C, JAZF1, CASTOR2, FBXO25, TLK2, COL6A3, TENM1, ANKRD36, FLI1, RGPD6, LSP1, ADGRL1
Column: Table_2.XLSX-Sample_26-geneA_name
Caption: Fusion transcripts called by the Pizzly algorithm  Click here for additional data file

Genes (9): STRN, OCIAD1, CREB5, PARN, GTF2I, RANBP2, TMX4, SUZ12, BET1L
Column: Table_2.XLSX-Sample_26-geneB_name
Caption: Fusion transcripts called by the Pizzly algorithm  Click here for additional data file

Genes (12): CASTOR2, TLK2, BICRAL, BPTF, LSP1, AFF3, THRAP3, ADGRL1, PPP4R3A, DENND4A, SS18, COL1A2
Column: Table_2.XLSX-Sample_23-geneA_name
Caption: Fusion transcripts called by the Pizzly algorithm  Click here for additional data file

Genes (13): LRRC37A3, SSX1, SUZ12, STRN, RNF213, GTF2I, LRRC37A, TP53BP1, USP15, BET1L, RGPD5, USP48, CCDC88C
Column: Table_2.XLSX-Sample_23-geneB_name
Caption: Fusion transcripts called by the Pizzly algorithm  Click here for additional data file

Genes (9): LRRC37B, FUS, FBXO25, COL6A3, COL1A1, PHF20L1, TET1, CASTOR2, TLK2
Column: Table_2.XLSX-Sample_24-geneA_name
Caption: Fusion transcripts called by the Pizzly algorithm  Click here for additional data file

Genes (9): GTF2I, COL1A2, BET1L, CREB3L2, LRRC37A3, CDH11, PALLD, COL6A3, CCAR1
Column: Table_2.XLSX-Sample_24-geneB_name
Caption: Fusion transcripts called by the Pizzly algorithm  Click here for additional data file

Genes (18): SPECC1, CEP170, HNRNPA1, PIGN, ARMH3, MSN, EIF4A2, CASTOR2, FNDC3B, AHCYL1, RPN2, TLK2, NBR1, RPL31, FGFR1OP2, WARS2, ADGRL1, FBXO25
Column: Table_2.XLSX-Sample_27-geneA_name
Caption: Fusion transcripts called by the Pizzly algorithm  Click here for additional data file

Genes (15): NPM1, STAT5B, PIM1, CCDC144A, SRP72, WDR4, SET, BET1L, RAD51B, CSTF1, SUZ12, GTF2I, SS18, POLR2I, TBX15
Column: Table_2.XLSX-Sample_27-geneB_name
Caption: Fusion transcripts called by the Pizzly algorithm  Click here for additional data file

Genes (15): MTA3, USP20, SS18, BTAF1, DDX39B, RAD51B, CASTOR2, NBR1, NFIB, LSP1, GTF2I, RPL30, HNRNPA2B1, TOM1L1, FBXO25
Column: Table_2.XLSX-Sample_22-geneA_name
Caption: Fusion transcripts called by the Pizzly algorithm  Click here for additional data file

Genes (15): STRN, CEP170, HDHD5, MYO18A, RASAL2, ABI1, SSX1, SFPQ, ZMIZ1, GTF2I, TP53BP1, BET1L, ETV1, GKAP1, FGFR1
Column: Table_2.XLSX-Sample_22-geneB_name
Caption: Fusion transcripts called by the Pizzly algorithm  Click here for additional data file

Genes (104): CAPRIN1, POM121C, TPM4, ZNF286A, COL1A1, DGKB, PSAP, AQR, YJU2B, PLPP5, TTI1, HSP90AB1, SUGP2, TENM3, BAG6, NPM1, CCDC88C, SPECC1, TAOK1, XPO1, BIRC6, MTF2, SPATS2, HSP90AA1, SET, OGT, MSI2, AFF3, FIP1L1, SRSF3, VPS13B, PRKACB, HNRNPH1, MRPL23, KLC1, HOXC6, THBS3, JPT1, NPIPB3, KIF5B, ADGRL1, WDR70, EGR3, RANBP2, RBFOX3, GNAS, KAT6A, SEMA3C, LDLRAD4, ZSWIM7, EP400, EPHA4, CPSF6, NSF, HMGA2, TMEM59L, RBMS3, POM121, TRA2B, COG5, NMRAL1, CRTC3, SS18, C1QBP, ICAM5, RPL21, TPM3, SUZ12, RASA3, FAM135A, ZMYM2, BPTF, LRCH2, STRN, FBXO25, COL6A3, NLGN1, SNAP23, PMS2, CASTOR2, NFIB, LSP1, SSBP2, DLC1, AFF4, YWHAE, BLTP3B, THRAP3, TOP1, OGA, ZFP37, DIP2A, WNK1, CEP290, BRD8, PPP1CC, CHTF18, ZNF207, ARFGAP3, TSHZ2, RPL23, HOXA3, KPNB1, AK4
Column: Table_2.XLSX-Sample_18_TS_FusionPanel-geneA_name
Caption: Fusion transcripts called by the Pizzly algorithm  Click here for additional data file

Genes (93): DLG1, STRN, ATXN7L1, DCUN1D4, ELAVL1, BBS2, NFIB, CCDC14, HSP90AA1, ERCC1, SEC31A, MSI2, DCTN4, ATE1, SIK3, TRIP11, LRRC37A3, NELFB, ZDHHC20, BIN3, TSHZ2, SSX1, SMAP1, RNF213, PHF23, CBX5, PML, FGFR1, RTEL1, MSRB3, TPP2, LPP, CCDC144A, CCDC146, CNOT1, ERC1, ZDHHC17, GOLPH3, LTV1, RPL4, WDR74, MED13L, NRIP1, MPDZ, SET, NSD3, ATF7IP, PRKACA, TACC3, SSX7, LRRIQ1, MICU1, ETV1, COL1A1, TMEM182, BIRC6, EIF3E, PCID2, SS18L1, RANBP2, ANKHD1, MSH3, NF1, USP42, NUP214, XPO1, GTF2I, BET1L, H2AC6, FBXO22, NONO, CCAR2, PPP6C, ACAA2, KNL1, TOP2B, CDKN1A, FUS, RGPD6, SQSTM1, PSIP1, RBPJ, HNRNPU, MRPS27, PABPC1, LYZ, RGPD5, PCBP2, ST13, RGPD8, AUTS2, SUZ12, HMGA2
Column: Table_2.XLSX-Sample_18_TS_FusionPanel-geneB_name
Caption: Fusion transcripts called by the Pizzly algorithm  Click here for additional data file

Genes (32): MAP1S, GNAI2, FOXO1, TLK2, USP6, RPL22, TPT1, EPB41L3, BPTF, LSP1, BIRC6, SMARCAD1, COL1A2, WDR74, ARHGAP17, RAB9A, DUSP22, AFF1, RBL2, PRKAR2A, ADGRL1, FUS, COL1A1, MYH9, CASTOR2, TEAD2, SPECC1, SUMF1, PPP4R3A, BCAP31, GART, RAP1B
Column: Table_2.XLSX-Sample_13_TS_FusionPanel-geneA_name
Caption: Fusion transcripts called by the Pizzly algorithm  Click here for additional data file

Genes (30): CHD6, SLC6A16, LRRC37A3, BET1L, LRRC37A2, CNTRL, CCDC144A, CCDC88C, NUP107, SUZ12, N4BP2L1, COL1A1, ZFP2, STRN, COL1A2, SLCO3A1, EWSR1, AFF1, MECOM, CNBP, EP400, EXOC2, DDIT3, SDCBP2, CHD7, SSBP2, CCNL2, LRRC37B, GTF2I, OFD1
Column: Table_2.XLSX-Sample_13_TS_FusionPanel-geneB_name
Caption: Fusion transcripts called by the Pizzly algorithm  Click here for additional data file

Genes (32): FBXO25, LPP, NFIB, SYNE1, SS18, MAP4K4, PRKAR1A, TLK2, LSP1, SUZ12, CD36, AATF, TFDP2, NARS2, MTFR1, CFAP300, BPTF, ZC3H7B, CASTOR2, STAG1, HECW1, FOCAD, ATE1, MAPK10, FUS, FRYL, COL3A1, NSF, ADGRL1, TEAD2, CCM2, RPL22
Column: Table_2.XLSX-Sample_25_TS_FusionPanel-geneA_name
Caption: Fusion transcripts called by the Pizzly algorithm  Click here for additional data file

Genes (31): TPRG1, LMBRD1, NDST2, TEAD1, DDIT3, FIP1L1, SSX1, YAP1, ABCA8, TAOK1, NFIB, KPNB1, LRRC37A3, NF1, MPDZ, AFF1, COL1A1, TRPS1, GTF2I, FGFR2, SQSTM1, LRRC37A, SLC6A16, COL1A2, NT5C2, BET1L, ATAD5, HSP90AA1, MECOM, STRN, SUZ12
Column: Table_2.XLSX-Sample_25_TS_FusionPanel-geneB_name
Caption: Fusion transcripts called by the Pizzly algorithm  Click here for additional data file

Genes (61): NSF, TTN, ITGA9, AFF3, SPTBN1, MIER1, ADGRL1, ZNF83, TAOK3, GHR, EEF1A1, KAT6B, WARS2, MYO19, ATIC, BPTF, TEAD2, WDR70, EPHB6, PLXNB2, WASF2, EIF4A2, CPSF6, RPS12, MYO18A, WDR74, STARD13, EEF2, RANBP2, PDGFRA, MYO1E, STRN3, LSP1, CFAP300, TET1, OFD1, CUX2, SS18, COL1A2, STAG3, RPS8, CTNNB1, HHIPL2, COL6A3, RPL23, NFIB, PICALM, TCF12, ZFYVE19, COL1A1, KLC1, PCMTD1, EIF4B, CASTOR2, GOT1, ZNFX1, POM121C, CREBBP, RCC1, WWTR1, LRRC37B
Column: Table_2.XLSX-Sample_17_TS_FusionPanel-geneA_name
Caption: Fusion transcripts called by the Pizzly algorithm  Click here for additional data file

Genes (71): CLTC, COL6A3, SLC6A16, LASP1, GTF2I, TTN, TBX15, RPL39, SSX1, NBPF15, YWHAE, AP3B1, SET, CTPS2, STIMATE-MUSTN1, USP16, COL1A2, MADD, STRN, LRRC37A3, COL1A1, NBPF20, PLPP1, MAP1LC3A, CUX1, NOP53, RPL4, IRF2BP2, LRRC37A2, TEX261, SYTL2, RGPD8, NFIB, RANBP2, CSDE1, RNF145, GTF2IRD2B, NUP107, CCAR1, UPF2, CNOT2, RPL17, AHI1, ANKRD36, NOAZFP, NBPF8, TRPS1, CDH11, NBPF10, FUS, GTF2IRD2, WDR74, NCOA3, RPS6, SMARCA5, YAP1, RPL17-C18orf32, TACC2, TET1, LRRC37A, SUZ12, PDGFRA, TCF12, KDM4B, RGPD6, SEC31A, RGPD5, CTNNB1, BET1L, APPL1, NBPF14
Column: Table_2.XLSX-Sample_17_TS_FusionPanel-geneB_name
Caption: Fusion transcripts called by the Pizzly algorithm  Click here for additional data file

Genes (55): WARS2, RUNX1T1, SS18, MECOM, SCAF4, RHBG, PRKAR1A, EML4, CCNH, TAOK3, AFF3, PPFIBP1, FAHD2B, TLK2, MORN4, RUNX1, YIPF4, PPP4R3A, NEDD4L, PRKCZ, CFAP300, FAXDC2, LEO1, PICALM, TP53BP1, RAB9A, RBM12B, COG5, LSP1, RPL26L1, TEAD4, SSX2IP, FAHD2A, MUC1, BLTP2, C1GALT1, ADGRL1, COL1A1, ERC1, MSI2, ENOPH1, NPM1, ACSS3, FRYL, TRHDE, KIF5B, TEX2, NF1, NSF, ARL17B, MUC16, COL1A2, CASTOR2, FBXO25, BPTF
Column: Table_2.XLSX-Sample_16_TS_FusionPanel-geneA_name
Caption: Fusion transcripts called by the Pizzly algorithm  Click here for additional data file

Genes (59): SSX7, SSX1, COL5A1, C6orf89, YAP1, TACC2, RGPD8, ATP6V1E1, RAB3IP, GOLM2, RUNX1T1, PCM1, LOXHD1, RGPD6, RBM6, ATRX, LRRC37A3, LMBRD1, GOSR2, BIRC6, HACE1, NBR1, BRAF, SUZ12, CYP2D6, HECTD1, OFD1, TAF15, RANBP2, NCOA7, TAGLN2, SEC31A, BET1L, STRN, CCDC88C, LRRC37A, MRC1, DDB1, DLG2, ZNF532, CORIN, RGPD5, ADIPOR2, AFF4, PDP1, TBX15, THRAP3, CPSF6, CNOT2, HMOX2, RPLP0, NFIB, PICALM, SEMA3F, GTF2I, FTL, SS18, LRRC37A2, BCAS3
Column: Table_2.XLSX-Sample_16_TS_FusionPanel-geneB_name
Caption: Fusion transcripts called by the Pizzly algorithm  Click here for additional data file

Genes (57): SLC22A3, ITGB1, NCOA3, TRERF1, MFSD6, LSP1, FUT5, RPL26L1, ARHGAP26, EWSR1, GREB1, NEMP2, PDE4DIP, TPM3, RAD51B, FBXO25, CDC14A, RHEB, PDGFB, POU2AF1, NSF, COL1A2, CASTOR2, GRAPL, COL1A1, TFE3, CAMK4, NDUFA11, COL6A3, BCL11A, SEPTIN5, RNF2, CUX1, TRPS1, MBNL1, ATF3, AP1S2, AFF3, ADGRL1, ACVR1, WDR70, EPS15, B3GAT1, TBL1XR1, BPTF, UBAP1, SCIMP, IGLL5, EEF1D, IFT54, BNC2, ERLIN2, FN1, TEAD4, GOSR1, CNOT2, SPIDR
Column: Table_2.XLSX-Sample_6_TS_FusionPanel-geneA_name
Caption: Fusion transcripts called by the Pizzly algorithm  Click here for additional data file

Genes (61): RGPD4, BRWD3, RAB12, STX17, EGR3, MMAB, EWSR1, SEPTIN9, SET, RNF145, WDR70, ABL2, UBE3A, NFIB, NSD2, JAK1, WDR74, MBNL1, RGPD5, SUZ12, CRTC1, RANBP2, LPP, AFF3, PPFIBP1, RGPD6, LRRC37A, C1S, PCM1, COL1A1, ATF1, ASB4, OFD1, CREB3L2, KDM5A, GTF2I, ADK, GAK, MAP3K6, BET1L, ATAD2B, LRRC37A3, PICALM, NONO, CNOT1, CUX1, IKZF1, IFITM10, STRN, TEAD1, RGPD8, UST, SCO2, LRRC37A2, GAS7, LMBRD1, RGPD3, AFDN, FBLN1, COL1A2, PIBF1
Column: Table_2.XLSX-Sample_6_TS_FusionPanel-geneB_name
Caption: Fusion transcripts called by the Pizzly algorithm  Click here for additional data file

Genes (62): SPTLC1, NSD1, TAF1D, AKT2, NT5C2, FBXO25, NDUFA3, NKD1, RNF213, PBX1, MYH9, RBPJ, ADGRL1, LSP1, DZIP1, EIF4A2, NAP1L1, BPTF, MON2, WDR12, COL1A1, PAN3, MSN, FGFR1, CASTOR2, OCIAD1, SFPQ, PLCB1, NF1, SAFB2, COL1A2, WASF2, CEP43, MED30, EED, TLK2, LRRC37B, ADGRA3, COL6A3, EPS15, PICALM, AFF3, PPP1CB, RFX3, ARID1B, RAB9A, HDLBP, EML1, TRPC1, CPSF6, RPL31, INPP4B, CNOT2, SEC31A, PSMA2, CFAP300, SS18, SLIT3, TEAD1, NSF, TOP2B, WBP1L
Column: Table_2.XLSX-Sample_5_TS_FusionPanel-geneA_name
Caption: Fusion transcripts called by the Pizzly algorithm  Click here for additional data file

Genes (62): ZNF585B, CNOT2, CATSPERT, SLC25A37, LRRC37A2, PSIP1, TRPS1, PPIL4, RGPD8, CDH23, NF1, EIF4G3, SSX3, CDK14, SSX2, COLEC12, SEC31A, SSX7, SET, NT5C2, RNF121, FUS, KPNB1, LRRC37A3, MBNL1, OFD1, PICALM, GIT2, TPM3, CPNE3, EEF1A1, ZYG11A, NSD2, SUZ12, SSX4B, TRIM24, COL1A1, CUX1, YAP1, NUP214, SYTL2, SSX2B, PAFAH1B1, YWHAE, MAPK14, KDM5A, HINT1, RGPD5, STRN, FRYL, LRRC37A, ARHGAP5, ZNF84, RGPD6, AK4, GTF2I, SSX4, DCAF6, BET1L, HSP90AA1, ARHGAP26, AFDN
Column: Table_2.XLSX-Sample_5_TS_FusionPanel-geneB_name
Caption: Fusion transcripts called by the Pizzly algorithm  Click here for additional data file

Genes (77): UTRN, XYLT1, FLI1, COL1A1, CNTRL, FIP1L1, HSP90B1, SULF1, RSBN1L, RUNX1T1, ARHGAP26, ADGRL1, ROBO2, WDR36, MXRA5, COL1A2, PDGFRB, COMMD1, ZNF521, ETV6, WDR74, BCL2, SRBD1, SIRAL1, MYH9, NCOA1, ASXL2, BIRC6, GNAS, CLIC4, CCND2, SFMBT2, RABEP1, FAM13C, UBE3D, ARL17A, RPL12, IKZF1, NUP42, MBNL1, MIA3, ASTN2, RPN2, CD74, RPL11, COL4A1, LSP1, ARFIP1, PIGT, SPIN1, STAT5B, RUNX1, ERC1, ZNF677, ARL17B, YEATS2, CASTOR2, NSF, NF1, MYO18A, CEP85L, TAOK1, RAB9A, STIM2, PICALM, RREB1, CBL, PCMTD1, EPS15, BRAF, NDUFV3, EIF4E3, SPECC1, JAZF1, FOXP1, ADAMTSL3, TLK2
Column: Table_2.XLSX-Sample_3_TS_FusionPanel-geneA_name
Caption: Fusion transcripts called by the Pizzly algorithm  Click here for additional data file

Genes (77): DCTD, SET, CHD6, FIP1L1, PXDN, STK17B, CLASP1, SYTL2, GPR75-ASB3, WSB1, LPP, CNOT2, TCP1, SACM1L, DISC1, ADNP2, MAPKAP1, RUNX1, ELOVL5, LRRC37A3, MTR, RBM6, SMAD9, ASB3, MALT1, TRRAP, EPS15, COL1A2, RAD54L2, TC2N, FLI1, COL6A3, JAK1, TBC1D3F, SLAIN2, BCL11B, BET1L, PICALM, PRDX6, SUZ12, LRRC37A2, SNRK, FEN1, ST6GAL1, SIAH1, PSIP1, ELMO1, DCLK2, SIK3, TOP1, IKZF1, LRRC37A, COL1A1, UIMC1, AFG3L2, PARP14, NTRK3, OFD1, SH3YL1, NCOA2, PRKAR1A, KDM5A, MBNL1, FNDC3B, BICC1, RNF213, NIPBL, PDS5B, SMAP1, STRN, GTF2I, CCDC144A, CELF2, IFI44L, KAT6A, CD74, RUNX1T1
Column: Table_2.XLSX-Sample_3_TS_FusionPanel-geneB_name
Caption: Fusion transcripts called by the Pizzly algorithm  Click here for additional data file

Genes (51): MSN, WDR6, YIPF4, ZDHHC21, COG5, AFF3, CYB5R3, CFAP300, FBXO25, SULT1A1, CASTOR2, RPS6KA3, BICRA, YWHAE, POLR1D, RUFY3, CREBBP, IL13RA1, WDR70, ACER1, SLC19A1, MICAL3, FAM234A, EWSR1, CCDC14, ATP2C1, ADGRL1, YAP1, NPY1R, CTNNB1, PDXK, YWHAZ, CAPRIN1, TRMT9B, TIMP1, BPTF, ITCH, LSP1, CEP43, FGFR1, WAC, TMEM123, SLC24A3, KAT6A, CRYZL1, PRCC, SPECC1, CTNNA1, VRK1, ACLY, PDGFRB
Column: Table_2.XLSX-Sample_2_TS_FusionPanel-geneA_name
Caption: Fusion transcripts called by the Pizzly algorithm  Click here for additional data file

Genes (52): TENM1, ERC1, RGPD5, CDH11, RGPD6, CFAP20, MBNL1, CCDC144A, DMXL1, SUZ12, LRRC37A2, MLLT10, CCR6, EP400, RANBP2, BIRC6, MXRA7, RGPD8, MLLT1, NFIB, FLI1, PICALM, RGPD4, BIRC3, STRN, LRRC37A, ZMAT4, HSPE1-MOB4, STKLD1, RGPD3, SSBP2, LIFR, MOB4, NONO, TCF12, BET1L, RABGAP1L, GIT2, YAP1, PPDPF, CLTC, NF1, PKM, CHMP1A, NSD2, WASF2, SET, NTRK1, BCL11B, NIPBL, GTF2I, TACC1
Column: Table_2.XLSX-Sample_2_TS_FusionPanel-geneB_name
Caption: Fusion transcripts called by the Pizzly algorithm  Click here for additional data file

Genes (45): AFF3, ASPH, UBE2G2, NR4A3, SLC45A3, UBA3, SUZ12, SRSF3, TRPS1, PPARG, CASTOR2, LSP1, ETS1, HDAC4, VPS13A, APBA2, ERLIN2, BPTF, SETBP1, AUTS2, MRTFB, DPYSL3, LRP11, AHI1, ATG13, EZR, DIAPH2, SHTN1, PIK3R1, FN1, GNE, FBXO25, CLTCL1, EP300, EEFSEC, EML2, NFIA, RAB9A, ADGRL1, SOCS2, CAMTA1, SPECC1, EML4, SPIN1, LASP1
Column: Table_2.XLSX-Sample_7_TS_FusionPanel-geneA_name
Caption: Fusion transcripts called by the Pizzly algorithm  Click here for additional data file

Paper: PMC7175964 (part 1 of 2)
